Paper: PMC12824162
Gene lists read by software from the paper's tables and supplementary files (Rummagene). Names were converted to human gene symbols, whatever the organism studied; row order is not kept.

Column: 41598_2025_Article_32447.nxml-Table_1-Function; 41598_2025_Article_32447.nxml-Table_3-Function; 41598_2025_Article_32447.nxml-Table_5-Function
Genes (7): F8, F3, F7, F5, F10, ATP5PF, F9
